Source: Rummagene, which extracts columns of genes from supplementary tables. Genes are given as human symbols even where the study used another organism, and not in the table's order.

Genes (7): CXCL10, GAPDH, IFI44, IFIT1, ISG15, RIGI, SPECC1
Column: 18_2025_Article_5822.nxml-Table_1-Gene_target

Paper: PMC12311081
